Source: Rummagene, which extracts columns of genes from supplementary tables. Genes are given as human symbols even where the study used another organism, and not in the table's order.

Genes (5): SLC22A1 SLC22A2 SLC22A3 SLC22A4 SLC47A1
Column: v1.xml-Table_2-Gene_Name

Paper: PMC2949062
